Paper: PMC8549684
Source: Rummagene, which extracts columns of genes from supplementary tables. Genes are given as human symbols even where the study used another organism, and not in the table's order.

Column: v2.xml-Table_4-Gene_name
Genes (7): ABCA1, ACOT2, CD36, FASN, HMGCS1, NR1I2, PPARG
